Gene lists read by software from the paper's tables and supplementary files (Rummagene). Names were converted to human gene symbols, whatever the organism studied; row order is not kept.

Genes (37): ACAA2, ACADS, ACADVL, ACAT1, ACO2, ACSL1, ATAD3A, BCAT2, BCKDHA, CRAT, CS, CYP11A1, DECR1, DHRS4, ECH1, ECHS1, ECI1, FAHD1, GRPEL1, GSTK1, HADHA, HADHB, HSD17B10, HSD17B8, IDH3G, IVD, LDHD, MGST1, MLYCD, NDUFA10, NDUFS7, PDK2, PDP2, PECR, PKM, SLC25A20, SUCLG1
Column: BMRI2015-949624.nxml--Target_ID
Caption: change level threshold between AR LV samples and sham controls was arbitrarily fixed to 1.**5**  Downregulated genes in the category “mitochondrion” from the GO cellular component in 9-month LVs from severe volume overload compared to age-matched sham-operated animalsCYP11A1ECH1HADHADECR1ACAA2LDHDDCIACAT1PKM2MLYCDBCAT2GSTK1FAHD1DHRS4HSD17B8ACSL1BCKDHAACADVLSLC25A20ACO2LOC56764PECRECHS1IVDPDK2MGST1CRATACADSSUCLG1NDUFS7NDUFA10IDH3GATAD3ARGD735029RGD1303003RGD1303272HADHBCSGRPEL1PDP2HSD17B10

Paper: PMC4637065
